Gene lists read by software from the paper's tables and supplementary files (Rummagene). Names were converted to human gene symbols, whatever the organism studied; row order is not kept.

Genes (93): ACTL6A, ARID1A, ARID1B, BUB3, CBX1, CECR2, CTBP1, CTBP2, DDX42, DDX46, DNAJC8, DUT, DZIP3, ELAVL1, EOMES, EP300, FEN1, FUBP3, GADD45GIP1, GATA6, GATAD2A, HAT1, HDAC1, HDAC2, HINT1, KDM1A, KIF5B, KIF5C, KLC3, MBD3, MDN1, MIXL1, MRPL13, MRPL15, MRPL20, MRPL38, MRPL4, MRPL43, MRPL44, MRPL47, MRPL49, MRPL50, MSH2, MSH6, MSI1, MSI2, MTA1, MTA2, MTA3, NSUN2, OGT, PPM1G, PRPF40A, PSMD5, PSME3, PTBP2, PYCR2, RBBP7, RBM39, RBM4, RCOR2, RNF40, SALL4, SART3, SEPHS1, SF1, SMARCA4, SMARCA5, SMARCB1, SMARCC1, SMARCC2, SMARCD1, SMARCD2, SMARCE1, SMC1A, SMC3, SMU1, SNRNP70, SNX9, SRRT, SSRP1, THRAP3, TLE1, TOP2B, TRIM24, TRIM33, U2SURP, USP9X, VRTN, WDHD1, XPO5, XRN2, ZIC2
Column: NIHPP2024.07.09.602666v1-supplement-1.pdf-0-Unnamed_0

Genes (52): ADAR, ARID1A, CBX1, CTBP1, CTBP2, DDX42, DNM2, DZIP3, ELAVL1, FUBP3, GADD45GIP1, GATA6, GATAD2A, GTF2I, HDAC1, HDAC2, HNRNPUL1, KDM1A, KIF5B, KLC3, MBD3, MRPL15, MRPL4, MRPL44, MRPL47, MRPL49, MSH2, MSH6, MSI1, MSI2, MTA1, MTA2, MTA3, PYCR2, RBBP7, RBM39, RBM4, SALL4, SF1, SMARCA4, SMARCC1, SMARCD1, SMU1, SNRPN, SNX9, SSRP1, TAF15, TIAL1, TOP2B, TRIM24, USP9X, VRTN
Column: NIHPP2024.07.09.602666v1-supplement-1.pdf-1-Unnamed_0

Paper: PMC11257636
